Source: Rummagene, which extracts columns of genes from supplementary tables. Genes are given as human symbols even where the study used another organism, and not in the table's order.

Genes (11): PCK2, SIRT1, CASP7, GPX1, SLC2A1, GOT2, ACADM, GPX4, CS, SOD1, NOS2
Column: 41598_2024_71332_MOESM1_ESM.pdf-0-Gene

Paper: PMC11364690
